Gene lists read by software from the paper's tables and supplementary files (Rummagene). Names were converted to human gene symbols, whatever the organism studied; row order is not kept.

Genes (9): INSM1 CHGA SYT1 ELAVL3 ASCL1 SCG2 CHGB FXYD6 SYT5
Column: 41467_2023_43676_MOESM6_ESM.xlsx-Figure_1a-Unnamed_20
Caption: Source Data

Genes (9): MYCN SOX2 ENO2 NCAM1 CHGA ELAVL3 SYP CHGB AR
Column: 41467_2023_43676_MOESM6_ESM.xlsx-Figure_1e-Figure_1e
Caption: Source Data

Genes (766): NDST3 RNF11 A1CF PCDHA7 STOM EIF5A2 SLC38A9 GRIA1 MATR3 GPR19 PEX11B PTBP3 RNLS ZDHHC21 C2 ZNF703 GNG12 UBE2D1 GPM6A CHAC2 OTX1 TSPAN5 ULBP2 EIF4E EPHX4 TNFSF18 DLGAP1 BNIPL ZNF362 ANXA10 BCO2 NSUN7 OSR1 KICS2 GCOM1 KDELR2 TCF7L2 GPX7 SEH1L BLOC1S6 GPER1 CYB5A FRMPD4 CNTN1 RAET1L SLC35D4 SLC22A5 GCNT4 DTD2 TRAT1 RNF38 TMEM248 LPCAT4 PCBP2 KIAA0319 BTF3L4 ERV3-1 KLF17 RASGRP1 GRIN2A MED30 HS3ST1 SHISA3 VCPKMT LHX6 CCDC126 HEPACAM2 CATSPERE NKX3-1 CHRAC1 MEAF6 GRPEL2 ZNF792 RPS27L UBE2W CGGBP1 MOB1A KRTAP20-4 SLC30A7 CCL3L3 HLF PCDH11X PTMA CAPN12 SETSIP TM2D3 PPP3R1 NUDT7 NXT2 TCEA1 KRT16 RAP2B ASPHD2 PFDN4 C2orf72 OAT C17orf58 MEX3D UBE2A MSS51 CSF2 CXCL3 FOXD4L3 SLC10A7 OLAH TMEM106B SLC18B1 SYPL1 EN1 FOXRED2 CEBPB ELOVL7 MFAP3L SOX9 POPDC1 LPCAT2 MAGEB17 TP53INP1 TP63 H1-6 PDE4A KLHL15 ARMH4 NR2E3 RNF182 CMTM6 ZIC5 TMX1 SLC2A9 STX11 ALG10B NPY1R C1QBP NUP62CL HOXD9 MOB4 IFNL1 GNLY TMEM221 C18orf32 TMEM168 C5orf15 HORMAD2 GPR65 KCNAB1 CNOT7 SCHIP1 CDK5R2 DENND6A CXCL1 UFM1 CPLX4 MPZL3 GINS1 TMED10 PPIC TMEM170B REEP1 INSIG1 CNEP1R1 COX7A2L RGS9 RAB5C CDC42 LBR ZXDA ZBTB34 NECAP1 CDK2AP1 FAM194C ARK2C TWSG1 DPYSL5 UBE2C TMEM263 TESC BAAT RRM2 PFN2 PLSCR4 SGPP1 HOXD3 C10orf95 STARD4 PIWIL2 RBX1 TMEM65 RNF180 SLC16A10 FAM199X JUND GOLT1B TM2D1 LEF1 SGIP1 RASL11A MSMO1 SLC30A6 TCF24 PAX9 SPIN4 CCDC120 HHEX SETD9 KLHL10 ZNF296 POLR2M SLC31A2 DCK RNPS1 SARNP EEF1AKMT2 SLC16A9 STMP1 PTAFR TMEM108 MEST CLDND1 PCDHA4 CCL20 FSCN3 CDNF NIPSNAP3A PSPN CXCL2 SDHAF4 MARS2 PNPO IGIP HAL HOXB3 FBXO4 FRMD3 CTAGE15 AANAT RNFT1 TICAM2 THAP10 CPEB3 FUT3 PPP3CB BEX4 IRF8 GXYLT2 SPAAR C8orf34 TNFSF13 UGCG AP1S2 CENPA TMEM50B DERL2 GBX2 CBFB RAB14 TUSC1 TMBIM4 B4GALT6 PPP1R14C OPN3 TMEM64 TRDMT1 DAZAP2 TRPV2 SNTB1 S1PR1 SACK1D ELAPOR1 TMEM38B TMEM232 PRDX3 PCDH19 PLEKHG1 HNMT C12orf76 VSTM4 RAB17 FAM227B SEMA4A GAL PLCD4 ITGA10 CCNI CILP2 XKR9 RNF212 ENKUR MARVELD3 PLAC8 SCN3B PABIR2 RGPD6 SCARF1 RTN4RL1 IL1A KCNAB3 FAM13C KLHDC1 TAF9B CLDN12 SAMD11 TNFRSF21 SLC25A40 GARIN4 EXD1 GOLPH3 HEY1 LRRC46 FAM24B ELK4 C3orf38 HHIPL2 CMYA5 TFF2 MPZL2 SOX30 VMA21 SMAD7 TFEC DPYS OLFM2 RASSF3 NECTIN4 BET1 LHX9 RBM7 KCTD16 CYB5B MARCKS PELI2 ABCB10 TOX PSAT1 COXFA4L3 SAMTOR ATF7 BCL2L15 TRPC1 EYA2 MOSMO CLEC7A GJA3 ZNF726 STPG4 TMEM68 ERH PIP5K1B SUN3 PSMD10 CRB1 NTN5 VGLL3 NEK7 SOCS3 ATOH7 GLTPD2 MAL2 SYT11 PIP4P2 EIF1B IRF2 GPR3 MCOLN3 ZC3HAV1L POMK ADAM20 WTIP CCL3 RNF2 ABHD17C SDE2 SMIM3 PCBD2 SERPINA6 NOXRED1 CD164 PIGM STON1 TM4SF1 CDCA4 IL1RAPL2 RGMB TMEM97 DLX2 RASL11B IFNB1 RNF152 ZXDB NTNG1 IMPA1 FTH1 SPATA9 ZIC2 PPP1CB FANK1 LY96 SEMA6D DUSP11 PRSS16 FKBP1A PPP6C ADRB1 IER3IP1 RAG1 SAXO2 PCDHB5 C2orf76 ZFP36L1 UBE2G1 ARF4 LDLRAD3 MZT1 DYNLL1 CD274 LYPLA1 FOXD4L1 C12orf75 SPRY2 KBTBD8 DOCK8 PCBP1 GABARAPL2 CMPK1 TMEM230 CCDC85A C6orf62 TIPE3 C5orf22 HTR1F GPRIN2 CSTB CFAP300 TMEM123 PTDSS1 NFIA MRC1 HACD2 SMPD3 PAPPA2 SERHL2 AP1S3 POU3F2 ZMPSTE24 CCDC169 XK C21orf91 NPTN MYO16 RBMS3 SERF1A GNA15 VHL TRPM8 SNX3 PTBP2 ANKS4B CFAP126 CALM2 PMP22 FOXD4L6 ADAMTS17 TMEM45A CAMTA1 B4GALT1 BTC SMIM17 PRKACB CXCL8 LIX1L PPIL3 HSD17B6 MAT2B HOXA3 SLC19A2 CYP4V2 SLC17A5 NDP TMEM200A DHRS1 TLCD4 MOB3B NRK ARL6IP1 NIPSNAP3B SOCS1 SLC71A1 TMEM74 RHEB FAM78A HUS1B IMMP1L CHIC2 NEMP1 KLHL31 RAB39A TSPAN13 TMEM170A CDC42SE2 BPNT2 TXNIP TMED2 SYT13 VWA3A OTP ZIC4 ATF2 BCL11A ERG28 AMACR ESRP1 BEX5 IDS CHL1 ISOC1 MB21D2 ZNF169 RSU1 ZFAND1 ZNF764 IL6 DUSP7 TMCO1 RBM47 MICOS10 DCAF12 ZBBX ERICH6 RBM3 TVP23B RAC1 OLR1 TMEM41B ARL6IP6 PKDCC FOXN2 BRICD5 SVEP1 ARL5B MSX1 ERO1B PIGK SUMO2 CALCR ARLN SGK3 PLEKHF2 PRR18 MXD1 CDC50B RGS7BP LRATD1 KLF11 ATP2C2 PTP4A1 PAQR3 FBXO8 NPB SEC23A FLYWCH2 TSPAN6 EIF4E3 MRGBP HOXA6 FBXL14 PSENEN SOAT1 STARD3NL KLF10 RAB2B PLEKHA3 PGAP1 MPV17L NDUFC2 WASF1 N4BP2L1 SERPINB9 MMGT1 CDH6 SSBP2 ZFAND6 CTH SELENOT LEPROTL1 SSPN BCL10 IL2RG PHF24 UBE2F ARPP19 TMPRSS15 RBM24 CPEB2 CMPK2 SPG21 SMPDL3A FAM174A CLDN11 IRAG1 FBXO36 RWDD4 LSM6 FAM221A INIP SLC17A9 CXorf58 TMSB4Y PAFAH1B2 HOXB2 LAT2 FAM133A PABIR3 ZNF772 PABPN1 RUNX1 UHMK1 IRF2BP2 CXCL6 MGST3 RGS7 TMED7 HTRA4 TRIQK KIAA0825 CAMK2N1 PIM1 PRDM7 HIBADH PARD6G FOXO1 MATN3 HOXA1 C4orf46 ELOVL4 SAYSD1 PTGS2 SEC22B RFPL4B SRSF8 CXADR MAD2L1 DTWD2 TMEM69 ARL8A SLC33A1 ARSB CLIC4 LRRTM4 ACTBL2 UBE2N DUSP19 CD9 PABPC4L SLC16A6 YPEL5 PMAIP1 RPS10 EFNA5 ANKRD46 TIFA RC3H1 DDAH1 KLF9 SDC4 CHPT1 TENT5C BEST1 TOB1 TPH2 SERPINB3 CTHRC1 RNF227 IGFBP5 VPS72 CASD1 ALG10 ZCCHC18 ORAI3 MBLAC2 CTDSPL HSD17B11 RAB33B GTF2A1 SFT2D1 RIMOC1 NALF1 SNTB2 SLC25A24 CRIPT TMEM14A TRIM54 BCL11B PACRGL GLRB CAV1 PFDN2 SCML1 OR1F1 OSTM1 NDFIP2 ACTA2 PCDH9 CXCR4 RHBDL3 RND2 MAGI2 MED26 RNF138 DPY19L1 LAMP3 OTUD1 MLLT11 MRPS17 PRKAR1A TMEM135 ZFP42 ANOS1 MED21 RP2 NUDT19 MDGA2 ZNF573 CISD2 HYKK CEPT1 MUSK RAB18 DNER FAM110B GNAQ SRD5A1 REEP3 MOSPD1 TRAM1 KLHL1 AKIRIN1 G3BP2 LYSET LRRC15 HPRT1 ZFP36 TGFA SIAH1 PRRG1 HOXA10 ELAVL1 PTPRD MICB RANBP3L CELF5 SPCS1 EDA SLC26A1 KLF8 RAP2C VEGFA ZNF738 ICOSLG GRIK4 MMP3 LAPTM4A GPR160 MSI1 TMEM267 MESP1 CCNG2 MMD
Column: 41467_2023_43676_MOESM6_ESM.xlsx-Figure_2a-Figure_2a
Caption: Source Data

Genes (655): DERL1 SPOCK2 HYDIN STEAP4 ISOC1 STX12 PANO1 REPS2 PRR15 RAP2C TMSB15B ARL6IP6 GREM2 CTNNA3 UBE2W LRP12 C1QBP FLYWCH2 S1PR1 RAD51AP1 UNC5D IL20RA TMEM60 UNC79 DCAF12 NOTUM FBLN5 EDEM1 TMEM128 HOXB4 RNFT1 NPL MPZL3 GRTP1 RAB33B LRRC7 PPP1R42 NHLRC3 CIMIP2B NPFFR2 SLC30A3 RAB3A MED28 ELK4 SEC31B GRAMD2A ACTBL2 EIF1B ELAVL1 EIF5AL1 COX16 TSSK3 CHST6 GPC4 B4GALT1 CD9 TMX1 LVRN FDX1 GAL TCEAL8 ANKDD1A FOXD4L3 FAM124B CSTA UHMK1 TP63 RGS5 MZT1 OTUD1 IL1RAPL2 CHRNA7 PTP4A1 TMPRSS11B HEY1 INAFM1 OPN3 ADGRL3 CA5A DLX6 VWA5A WDR97 ZNF764 SPINK2 ERG28 SDE2 MAT2B UNC5C RASGRF1 GOLGA6L10 SLC2A3 MFSD2B OSR1 CNEP1R1 MUC1 NOS1AP CXCL1 HMGN5 PTDSS1 TPH2 CARD19 RBBP9 SOX2 SERPINC1 BACH2 YBX2 MAP6D1 JUNB IFNB1 AKIRIN1 BET1 DDIT4L CLIC4 IFNL3 SLC18A2 PRKAG2 YY2 TMEM65 ADGRE2 SPAG17 LHX1 SLC60A2 RWDD3 AVIL BBS5 GRIK2 SLC30A7 CAV1 MED31 JUND GABARAPL2 PAFAH1B2 THSD7A ZIK1 SMPX PCDHA5 ZNF264 ADPRH SMIM17 ACVR1C RAB2B FUT3 CCL20 RNF38 KLHL28 RNF182 RBX1 PLSCR4 TRPM6 CCNI RBPMS2 CAMTA1 MAGEA1 GPM6B CYB5A NLRP14 DLG2 NUP62CL ZBTB34 FGB CD226 TMED7 AGER RAP2B RAB11A SLC38A9 PHF1 RNF138 SYPL1 TMEM269 FTH1 TVP23B ELOVL4 EIF4E3 SPX ADAT3 LYPLA1 GCOM1 NAPB C5orf47 PPIL4 TMEM38B DNAJB7 MSX1 TCF7L2 TFF2 TGIF2 UTS2 SOX6 VMA21 MOSMO STARD3NL BTF3L4 WBP1 STX7 TCEA1 SIAH1 CH25H C5orf22 ACER3 RNF11 PAPOLG ARK2C KLHL17 PLD6 AP1M2 NIBAN3 CHIC1 YBX3 FRS3 MOB4 NRG1 AP1S3 SOX9 SSBP2 CATSPER1 ITPRIPL1 CCDC181 PCBP2 BCL2L15 FOXA1 VANGL2 BBLN MARCKS TAS2R14 SLC17A8 ISYNA1 PIP4P2 KLHL1 C6orf163 TCN1 LPCAT4 KIF26A TMEM119 C5orf15 ALG10 RHOU RAB14 SFT2D2 STOM CSRNP3 AGBL2 RLN2 NEURL1 CX3CR1 FAM174A SPG21 MOBP MGST3 LDAF1 EREG ACBD7 CEBPB GTF2A1 FBXL14 HORMAD2 ART4 ACVRL1 CACNG4 DHX58 NXT2 RSKR MRC1 GUCY1A2 CLDN12 TMCO1 COX7A2L KRCC1 TMEM50B CCL3 ZXDB MEAF6 SAYSD1 MT1X VCPKMT CDC42 NPTN KLF8 CDK2AP1 MAGEB18 PCDHA4 LDLRAD3 PLEKHF2 BTN1A1 POLR2M PCGF6 EXOSC6 ARL6IP1 SLCO1B3 FAM24B SPDYA MED21 ARL8A HLF MEST ALG10B PNPLA1 CYSRT1 ADRB1 BBS10 SCN3B ELOVL7 SOX30 RPA4 CFAP77 CXCL8 TMEM41B POPDC2 ABHD13 SMAD4 PABPN1 TLCD4 GPR19 KLHL15 SMNDC1 CCDC141 PPP3R1 SLC16A10 CFAP47 KAZN COL6A3 C9orf43 FOXRED2 TAS2R4 ATF2 TMPPE HCRTR1 CALM2 CTRL RHBDL2 TMED2 RAD9B EN1 SP140 ARPP19 MDGA2 ELFN1 MPV17L TERT TAS2R5 RYR1 HMGCLL1 IGFBP5 PPIC BCKDHB RIC3 CPEB2 SDC4 FOXP3 ZC3HAV1L PTGS2 LAPTM4A EAF1 GPM6A CSMD3 TMEM267 ATG9B SLC24A5 CFAP52 SPIN4 CDCA4 LRCH2 MYO1F ADHFE1 CD164 TMEM248 IGDCC4 POU3F1 PCDHB11 ISLR2 ZNF738 CYP4F11 HOXB2 IQCK TMEM69 SRD5A1 KCNMB3 MOSPD1 SEMA4A CAPS TMEM68 DTD2 RGS7 LMBRD1 KDELR2 PYGM ARF4 SNX3 PGAP4 FILIP1L FOXQ1 EIF4E SALL4 ARL5B TNF PLEKHA3 DLGAP1 SNTB2 COL7A1 FKBP1A ZMYND10 KLF11 ZNF703 STC1 TMEM170A MRPS28 PLA2G12B TRAM1L1 SPCS1 AMMECR1 UBE2N VEGFA TNFRSF21 LEPROTL1 PMAIP1 SCML1 HOXD1 AMY2B YIPF7 CLDN11 PDGFD SLC35D4 SLC30A6 LRRC66 HCN3 CHIC2 CALCRL RBM43 MAGI2 ADM5 CREB3L1 PFDN4 PPIL3 RNF180 CBFB TAPBPL PCBP1 PRKAA2 ZIC2 SLC16A4 TM2D1 TOB1 SLC15A2 KIAA0825 PCDHB14 GPR63 ANKRD46 SLCO2A1 CMPK1 TMEM123 MIER1 SEMA6A ALX4 CAGE1 RAC1 MPZL2 B3GAT2 MED30 TRA2A IRF2BP2 RNF2 CHRAC1 FSD1L RASSF9 H3-5 CASD1 CCDC169 TINCR IL15 FRK TAS2R31 CPEB3 IGIP ANKRD62 STX11 PLA1A DRP2 MXI1 CFHR1 RARRES1 MXD1 NUDT19 VGLL3 SLAIN1 GPR75 ZSCAN4 RGS22 PABIR3 SPRY2 MGAT4A PCDHA8 GOLPH3 SPINT2 MRGBP PRKAR1A CDO1 EEF1AKMT3 FAM194C TLR1 PDGFRL TSPAN19 PTBP3 PCMTD1 EIF4EBP2 SOAT1 MMD ZNRF2 IFNL1 FOXC1 TNFRSF8 UBE2F HMSD ZFAND6 MOB1A IER3IP1 SNAPC1 MSMO1 SLC71A2 ITGB6 KLHL31 UFM1 SH3BGRL2 RAET1L SLC25A42 BCL10 HNRNPA0 DERL2 SLC2A11 NLRP10 KCNAB1 PCDHB6 CXXC4 CSF2 GPNMB XKR9 ZNF280C VAV3 IKZF2 SDHAF4 UBE2C ZNF362 ONECUT1 CSTB CNTF DPYS SLC22A5 CLDND1 TM4SF1 H4C9 CSNK2B RIMOC1 REEP3 CAPSL SETD9 TMEM64 BORCS8 ZIC5 DDAH1 ZNF726 DRC1 EDN2 FNDC1 TMEM52 DCK LRRN2 SELENOT IL6 ZNF296 KCNMB4 MAN1A1 CAMK2N1 ENTREP1 OTOGL ST8SIA6 SMAD9 MMGT1 TMEM59L ABHD17C POMK DLX2 SVEP1 SLC19A2 FAM177B CACNA1A VN1R1 NRXN1 GKN2 MAL2 MICOS10 FANCF C4orf46 F2RL2 NREP TMC8 FSTL4 C12orf75 PTMA QPCT RGPD3 VAX1 PHF21B WNK3 LOXL1 PPP6C CSPG5 RBM24 SLC46A3 CYB5B C9 UBE2D1 SAMD5 SPRY3 NIPSNAP3A NFIA TMEM108 CXCL2 SHISA3 SRSF8 SLC25A40 DHRS1 SOX7 NOP10 TMEM150A KIAA1614 GOLGA8H CXCL6 CMTM6 SLC17A5 SUMO2 GOLGA6A ENKUR ZFAND1 C8orf48 FZD5 CDKL3 FAM184B RGS9 TRAM1 CCDC38 LRRN4CL HRH4 TSPAN13 PELI2 BSPRY PRKACB RC3H1 NECAP1 SAA2 KCNQ5 CYP39A1 CTHRC1 CDC42SE2 DHDH OLFM2 TMEM14A
Column: 41467_2023_43676_MOESM6_ESM.xlsx-Figure_2a-Unnamed_1
Caption: Source Data

Genes (306): IFNL1 RAC1 CAV1 MAL2 SLC30A6 KIAA0825 GPM6A SPIN4 UBE2C VEGFA SDHAF4 ARK2C CMTM6 MMD SPG21 KLHL15 UFM1 NECAP1 ZC3HAV1L TMEM248 PFDN4 ISOC1 VGLL3 PTGS2 RAB33B PCDHA4 EN1 BCL10 SETD9 GOLPH3 SOAT1 MRGBP CBFB MMGT1 TMEM123 CD164 PRKACB CTHRC1 TMED7 PMAIP1 ARPP19 SLC17A5 FBXL14 IER3IP1 SLC25A40 CSF2 MOSPD1 RNF2 CHIC2 ALG10B TMEM68 ARF4 PAFAH1B2 LYPLA1 TM2D1 PPIL3 C1QBP SLC19A2 CMPK1 PLSCR4 CAMTA1 RAET1L BTF3L4 VCPKMT SHISA3 PCBP1 NPTN SAYSD1 FUT3 DLGAP1 KCNAB1 CYB5A HLF TMEM50B STARD3NL COX7A2L PTP4A1 EIF1B CCL20 ARL6IP6 TMEM170A TOB1 SNTB2 PLEKHA3 RGS7 MAGI2 CNEP1R1 ZNF726 SELENOT DTD2 HORMAD2 GPR19 ZFAND6 SRD5A1 REEP3 ARL6IP1 FLYWCH2 RAB2B RNF11 CCDC169 NUDT19 ZBTB34 RAB14 NXT2 AKIRIN1 CPEB2 RNF138 TMED2 SCN3B C4orf46 ZXDB MOB1A LPCAT4 UBE2W UBE2N TSPAN13 TMEM267 CPEB3 KLHL31 FKBP1A MPV17L PTDSS1 CLDN12 MPZL2 POLR2M DHRS1 CLDND1 FOXD4L3 BET1 CDCA4 SLC30A7 IL6 CLIC4 ARL5B NUP62CL PIP4P2 C5orf22 MAT2B DCK SMIM17 RNFT1 DDAH1 LEPROTL1 TMEM64 ELOVL7 SOX30 MARCKS ANKRD46 MGST3 CD9 MEST CXCL6 MED30 RBX1 SNX3 TNFRSF21 ENKUR PELI2 FAM24B LAPTM4A ALG10 ZNF362 ATF2 SPCS1 ZNF738 FAM194C BCL2L15 SYPL1 GTF2A1 ELOVL4 SDE2 DPYS MPZL3 SRSF8 FTH1 RC3H1 IFNB1 TP63 RBM24 TMCO1 RIMOC1 ERG28 ARL8A TPH2 DERL2 GABARAPL2 OTUD1 EIF4E3 ZFAND1 OPN3 MRC1 PPP6C CDC42SE2 PTMA IGIP VMA21 PLEKHF2 DCAF12 DLX2 NIPSNAP3A ADRB1 TCF7L2 TMEM38B SLC35D4 TMEM108 CALM2 HOXB2 EIF4E SSBP2 MED21 RGS9 ZIC5 SIAH1 ACTBL2 ZNF296 XKR9 STOM SUMO2 CDC42 ZNF764 SDC4 SVEP1 TMEM65 HEY1 RNF182 KLF8 CEBPB CHRAC1 RNF180 IRF2BP2 FOXRED2 CYB5B PPP3R1 CASD1 TMEM41B SLC16A10 CCL3 FAM174A OLFM2 C12orf75 NFIA PCBP2 MOB4 PABPN1 TMEM14A IL1RAPL2 TLCD4 GCOM1 STX11 CAMK2N1 MSX1 GAL RAP2C MDGA2 SOX9 C5orf15 TVP23B B4GALT1 UHMK1 TRAM1 TCEA1 KLHL1 OSR1 ELK4 MEAF6 PPIC CCNI KLF11 POMK MOSMO SCML1 CLDN11 KDELR2 ZIC2 CDK2AP1 JUND UBE2F SEMA4A TMX1 PABIR3 S1PR1 ELAVL1 TM4SF1 MXD1 MSMO1 PRKAR1A SLC38A9 IGFBP5 ZNF703 MICOS10 TFF2 RAP2B UBE2D1 CXCL8 TMEM69 RNF38 CSTB MZT1 CXCL1 ABHD17C CXCL2 AP1S3 SLC22A5 LDLRAD3 PTBP3 SPRY2
Column: 41467_2023_43676_MOESM6_ESM.xlsx-Figure_2a-Unnamed_2
Caption: Source Data

Genes (5): NCAM1 MYCN ELAVL3 SYP CHGA
Column: 41467_2023_43676_MOESM6_ESM.xlsx-Figure_2c-Figure_2c; 41467_2023_43676_MOESM6_ESM.xlsx-Figure_4a-Figure_4a; 41467_2023_43676_MOESM6_ESM.xlsx-Figure_7a-Figure_7a; 41467_2023_43676_MOESM6_ESM.xlsx-Figure_S2b-Figure_S2b; 41467_2023_43676_MOESM6_ESM.xlsx-Figure_S7a-Figure_S7a
Caption: Source Data

Genes (6): NCAM1 SYP ENO2 ELAVL3 MYCN CHGA
Column: 41467_2023_43676_MOESM6_ESM.xlsx-Figure_2d-Figure_2d; 41467_2023_43676_MOESM6_ESM.xlsx-Figure_2e-Figure_2e; 41467_2023_43676_MOESM6_ESM.xlsx-Figure_S2d-Figure_S2d; 41467_2023_43676_MOESM6_ESM.xlsx-Figure_S2e-Figure_S2e
Caption: Source Data

Genes (7): ELAVL3 ENO2 CHGA SOX2 MYCN SYP NCAM1
Column: 41467_2023_43676_MOESM6_ESM.xlsx-Figure_2f-Figure_2f
Caption: Source Data

Genes (5): MYCN CHGA ENO2 SYP NCAM1
Column: 41467_2023_43676_MOESM6_ESM.xlsx-Figure_4c-Figure_4c
Caption: Source Data

Genes (6): MTOR ELAVL3 DEPTOR MLST8 AKT1S1 RICTOR
Column: 41467_2023_43676_MOESM6_ESM.xlsx-Figure_5a-Figure_5a; 41467_2023_43676_MOESM6_ESM.xlsx-Figure_5b-Figure_5b; 41467_2023_43676_MOESM6_ESM.xlsx-Figure_S5a-Figure_S5a
Caption: Source Data

Genes (5): RICTOR CHGA ELAVL3 NCAM1 SYP
Column: 41467_2023_43676_MOESM6_ESM.xlsx-Figure_5j-Figure_5j
Caption: Source Data

Genes (5): ENO2 MYCN ELAVL3 CHGA CHGB
Column: 41467_2023_43676_MOESM6_ESM.xlsx-Figure_6a-Figure_6a
Caption: Source Data

Genes (12): INSM1 NKX3-1 AR ELAVL3 TMPRSS2 KLK3 ENO2 NCAM1 SYP AURKA MYCN CHGA
Column: 41467_2023_43676_MOESM6_ESM.xlsx-Figure_S1c-Figure_S1c; 41467_2023_43676_MOESM6_ESM.xlsx-Figure_S1f-Figure_S1f
Caption: Source Data

Genes (9): TP53 ELAVL3 NCAM1 ENO2 CHGA RB1 SYP MYCN SOX2
Column: 41467_2023_43676_MOESM6_ESM.xlsx-Figure_S2f-Figure_S2f
Caption: Source Data

Genes (5): SYP MYCN RICTOR ELAVL3 CHGA
Column: 41467_2023_43676_MOESM6_ESM.xlsx-Figure_S7e-Figure_S7e
Caption: Source Data

Paper: PMC10684895 (part 2 of 2)
